Source: Rummagene, which extracts columns of genes from supplementary tables. Genes are given as human symbols even where the study used another organism, and not in the table's order.

Genes (15): ADCY4, ADCY7, ADCY8, ARHGDIB, DUSP2, GNA15, GNGT2, NFKB2, P2RX1, PIK3R5, PRKCD, PTAFR, PTPN7, SHC1, TRHR
Column: ijn-11-2737.nxml--Gene_symbol
Caption: by RNA-seq, where 13 gene expressions were upregulated and two gene expressions were downregulated (**Table 6**)  Selected qRT-PCR determinations of fold changes in gene expression in 1,600 μg/mL 3.5 nm MPA-capped CdTe QD treatment, compared with RNA-seq dataFold changeGNGT2P2RX1ADCY7PRKCDARHGDIBADCY4DUSP2NFKB2GNA15PIK3R5PTPN7SHC1PTAFRADCY8TRHR

Paper: PMC4912344
